Paper: PMC7773787
Gene lists read by software from the paper's tables and supplementary files (Rummagene). Names were converted to human gene symbols, whatever the organism studied; row order is not kept.

Column: Table_1.docx-0-Gene_Name
Caption: sequences of the six target genes and GAPDH used for qRT-PCR were displayed in **Supplementary Table 1**  Click here for additional data file
Genes (7): GAPDH TSPAN2 ITLN1 PRLR MADCAM1 C6 AMBP

Column: Table_1.docx-2-Unnamed_0
Caption: sequences of the six target genes and GAPDH used for qRT-PCR were displayed in **Supplementary Table 1**  Click here for additional data file
Genes (16): IL18 ITGA9 PLA2G3 C6 AMBP HMGB4 PDE5A PLAU PGLYRP3 RBM47 TSPAN2 ITLN1 PRLR MADCAM1 PGM2 FOXL1
